Paper: PMC12595411 (part 4 of 5)
Source: Rummagene, which extracts columns of genes from supplementary tables. Genes are given as human symbols even where the study used another organism, and not in the table's order.

Column: pnas.2510060122.sd11.xlsx-Nonproliferating_Fibro_DEG-human_gene
Genes (2110): PGM2, NTN4, LARP1B, SEC62, TM2D3, ARL1, UXT, TCN2, CARF, ADGRD1, ACTL6A, B2M, PTX3, MIF, MIEN1, AASDH, TTPA, ZDHHC12, FHIT, BUD31, NDUFB9, ITGAV, RGS17, ABI3BP, GGT5, TRAPPC3, MRPS34, P3H4, RPS6KA1, FKBP4, GLO1, DTYMK, DGKE, KLF6, TMEM150A, PSMD3, THSD7A, UPK3BL1, EPS8, HTRA1, CRTAC1, COPZ1, ARL2, ASIC2, ELOVL5, CC2D2A, CCDC71L, CCBE1, MRPS25, MRPL12, ZNHIT2, FLNA, RIPK2, AK1, WDR86, TMEM144, GRB10, C3orf70, COX20, RASL11A, HFE, SDK1, LACTB, NCLN, HSPA4, PPA1, DAPK1, CRADD, MRPS24, DACT1, RAN, RFTN1, TJP2, LUM, SF3B6, RRP12, TBL3, PSMB2, PHGDH, NSMCE4A, NAA50, LIN7A, PLA2G2A, ADAMTSL4, MBOAT2, PRRG1, SRGN, BOLA1, PDGFRL, RBM20, LSM5, TOP1MT, COX7B, ALG12, SPOCK2, PPIL4, NDUFA8, MRPL41, ITM2A, ADCY1, SLC10A3, KCNH5, MRPS18C, SNRNP35, NCBP1, PTRH1, POLR2D, ZBTB21, UCHL5, SESN1, ZFP36, CAPRIN2, DCUN1D5, ZCRB1, HRK, GADD45G, TBC1D32, DPT, SORT1, MDP1, THY1, TOM1, ANO1, CERS6, DLG4, PYCR2, TTC39A, FST, TBC1D7, TBCB, ATP9A, HIF3A, RNF144B, GINS1, MRPS26, EMC7, VMA12, CBFA2T3, RNF181, CREB3, RFX2, PSMA1, TIMM8B, PPM1K, PPP2R2B, SLC46A1, CNDP2, PHC2, BCCIP, VMA21, GMPR, SNF8, TMEM176A, MAK16, PID1, LAMTOR1, ATP6V1D, PITPNM1, UBXN2A, POLR2H, RIPK3, BAMBI, FABP3, TBX3, MYLIP, PRR7, PNKP, CLDN3, TCEAL5, NUPR1, AUTS2, SAPCD1, UCP2, CISD2, COMMD9, UQCR11, DLGAP1, RPS19BP1, NDUFA5, MPHOSPH10, COX18, RCC1, SH3BP4, TMEM208, COPB2, EVA1B, ADAMTS7, CCDC181, TGFB1I1, RASSF5, EIF4E, KLHL2, XAF1, DIO2, KCNQ5, ORAI1, CYP39A1, HAUS3, NUDT14, TIMM8A, LSM8, HDAC9, NRN1, IFI44, WFS1, UTRN, EMC8, RASGEF1B, HSPD1, NDRG2, PLEKHG1, MMP16, RPN1, C18orf32, SNX3, TYRO3, L3MBTL4, GREM2, DDIT3, PRADC1, TMEM258, HRAS, GLRB, CCT7, SNRPF, RGS2, DRAM1, SORCS2, SHISA3, ZBTB16, CTNNBIP1, CALM1, TBC1D4, COX5B, DPM2, MRPS22, ADAMTS1, LEKR1, LIG1, TSHZ2, SRXN1, TP53INP2, SLC4A4, PTPRJ, ITGA1, DBF4, PSMB4, MYLK, ATP6AP1, GIPC1, ADHFE1, NIPAL2, SLIRP, COX6A1, SLC2A3, GPRC5B, HOPX, STX3, POLR2F, KCND3, LRRC17, ZFPM1, PYGM, ABHD8, LIMD2, VMP1, SOD3, GPNMB, HMG20B, F8, ATP6V0B, THBS1, SFMBT2, ALDH6A1, TMEM108, GABRB1, GDNF, IDH2, COX5A, RNF126, NUP210L, DYNLRB1, PLA1A, LIMA1, ADA, EXOSC1, FHOD3, MAGEH1, HNRNPDL, TUBG1, HMCN1, KIAA0753, CLDN1, ADGRG2, ARPC5L, NAPA, TMEM196, MGMT, ANXA3, RRAGA, STK10, H1-2, ITGA2, MRPL20, HSPA5, PINX1, USP53, NAA38, LTBR, AP1S1, STEAP4, LETM2, MPV17L2, LRRC59, KLF12, WNT5B, SLC38A5, UCK1, POLI, TMEM267, MRPS18A, ARSK, BID, COXFA4, FKBP3, BAX, SMOC1, SCN1B, FAM151B, UBXN8, CCDC148, RHOJ, BOC, ACSS3, SCT, TMEM160, TIMM13, FCF1, DIXDC1, RBPJ, TMX2, HAUS7, EXOSC9, EHBP1L1, DERL2, WDHD1, LRRN2, PPARA, PSMD4, OSBP2, SERP2, MRPL18, SH3KBP1, RBP4, ARHGAP24, SCGB2A1, GPSM2, PIM3, FSD1L, RHOD, PELI2, GPR39, AEN, ASAP3, ATP6AP2, CHORDC1, TENM3, COX17, EIF5A2, VSTM4, ASTN2, GSPT1, SNRPD1, UFM1, SNED1, C2, EPHA3, SSR2, CRYAB, RAB20, ST3GAL1, CIRBP, FMNL3, CELF2, PSMA3, OSTC, MRPS7, B3GALT6, STAT2, VCPKMT, MFAP4, SETDB2, MND1, TNS2, NRTN, ID2, APBB1IP, EGR3, PSMD9, MRPL11, MRPS28, RBM28, PDIA6, ZNF697, COL22A1, TIPIN, LAMC3, FBN2, KIDINS220, COMTD1, AHSA1, NPAS2, MBOAT1, CEBPB, WHRN, PDGFRA, ASNS, TNFRSF12A, GLIPR2, DNAJB11, ECM2, NRG2, PRMT1, MED12L, TMEM238, TMEM126A, HSPH1, RASSF2, STRAP, YIPF5, SFI1, WDR18, CCDC28A, TEC, GRAMD1B, PYGL, TIMM17B, NSUN7, MTUS1, CECR2, HSPA2, PPP1R12A, FAM229B, CDR2, TRMT61A, TCEAL8, MED10, SRSF9, RWDD1, PPP1CA, ACSS1, TRAF5, ITPR1, NDUFA3, NINJ1, WDR31, TRIM47, DEPTOR, SHB, SGF29, SMCO4, MRPS6, GRIA3, SPON2, JAKMIP1, FHL2, NR4A1, NRG1, FKBP2, PTBP2, SPCS1, PDE3B, MTURN, FGF12, ADM, PIEZO2, ATP2B4, GPX3, IGFBP3, BDKRB2, CEBPD, CRELD2, CSTB, EMB, VTI1B, THEM6, LGI4, ELN, REEP5, FMNL2, TEX30, CYP1B1, GEM, HYPK, CLU, PLPP3, GALNT4, TIMM10, EPB41L2, POLR2E, BZW1, SEC14L1, RNH1, FGD6, COL8A2, TPGS2, CRCP, ANXA6, MXRA7, AGMO, FHL1, STIP1, MED19, MIEF2, SPECC1, CCDC126, ADAMTS12, CLNS1A, CTSD, MROH1, SLC29A1, PYURF, GPLD1, AEBP1, CALCOCO1, EMC6, DNAJC3, SLC25A33, HAT1, SLC25A39, DNPH1, NDUFC1, LRRC8E, MSN, DLG2, ALDH3A2, NAV1, SPIDR, EZR, LGMN, OSTM1, DGKA, MVK, TMEM106A, GRIA1, MDK, DCC, PRKCB, MRPS21, MRPL57, ANO4, JCHAIN, CTSO, MLX, TM4SF1, TSC22D3, NACC2, CDA, PDZD2, IER3IP1, PPFIA2, EDF1, SMIM1, NAA20, CNPY3, RFC2, LRP10, NRXN2, EXOSC3, BTG2, TGFB1, DYNLL2, TSPAN12, TCF21, MAMLD1, SLC1A3, LTBP4, RCC2, ARHGDIA, FUT4, PSMG3, SRPK1, BASP1, MRPL55, ASPSCR1, LSM6, CD248, POLR1E, TRIM62, GPR137, DONSON, KIF18A, FZD1, TMEM128, CDIPT, ROMO1, LYPLA2, ULK4, TNXB, SAMD5, ZBP1, STX1B, FBXL20, SFXN4, TMEM119, IL32, NNMT, ISOC1, SERTAD3, ZNHIT6, PSMD8, NDUFS8, TAP1, S100A4, ISCU, TSPAN4, RYR2, DBR1, MIS12, RASD2, AKIRIN1, TMEM47, COX7C, KDELR2, RIN3, PSMC3, SLC39A7, P2RX7, ELMO1, PNO1, SLC1A5, ACVRL1, THBS3, ELOVL1, GUCY1A2, MSMO1, CPXM1, SULF2, COL23A1, ETFDH, GEMIN8, FBXL4, PPM1G, MAP1A, DYRK3, SDHB, CDC14A, HOMER2, YRDC, IGFBP4, VIPR2, SUDS3, ATP6V0A2, NRBP1, CERCAM, OLFM1, RFC5, KCNK2, CCDC124, AXIN2, ADGRL3, PSPH, ADAMTS9, FGF2, GABRB2, SLC35B1, TMA7, STK33, ARF5, UQCR10, ERC2, MYCBP, PTH1R, IGF1R, COL25A1, MRPL46, ABCA5, SERTAD4, INTS6, APBA1, NFATC2IP, PARM1, DDA1, RECQL, UNG, COL6A6, MRPL38, GAN, POLR2L, CREBL2, PDGFRB, RDM1, KIF6, IRAK3, MMP2, PRKAR1A, CCDC86, PHACTR1, ADCY5, FMO5, OGFOD3, PTGFR, ERRFI1, ACTR3B, VPS36, FNDC5, ACTG1, EBNA1BP2, DNER, MICAL1, ATOX1, SMIM12, EFNB2, PRSS23, ENDOG, TSPAN5, TMED8, HSD17B12, FNDC4, SGSH, IER2, LPL, NXT1, GABARAPL2, LRRC36, PSMC5, PXN, ALDOA, POLR2I, TGFBI, FBLN5, AKAP12, CYBA, NEURL2, ARL4C, PSMD14, PSMC3IP, MRPS12, LY6H, S100A6, FOXRED1, PPM1E, KLF15, SAR1B, BLOC1S1, DYNC2LI1, BCAS3, CD200, WSCD2, DNAJA2, STUB1, MPDU1, OCIAD2, ARRDC3, NETO2, TCEAL9, MTCH1, SLC10A6, SLC16A9, VPS13D, SF3B5, IGF2, SSC5D, BMP7, ADD3, NDUFA1, TOX, EDA, DNM3, BHLHE40, NDUFS5, TSGA10, USP13, SSNA1, ISYNA1, SMPDL3A, CYSTM1, DHX29, MT1G, SCARA5, CTR9, ACAD11, BOLA3, DOHH, UBE2N, FOXP1, MAP1LC3A, TPM2, CPZ, MAD1L1, HDAC8, MDH2, ASPG, SHKBP1, GPR180, PRUNE2, CPXM2, TMEM121, POP7, DNAJA4, COL24A1, SLIT3, LSM7, PTCH2, BCAP31, PRKAR2B, IGFBP5, PSD, DMD, ENTPD7, HUNK, GAP43, NT5DC2, KCTD9, PHF21B, HSPA1A, SYNGR2, CMTM3, NELL1, ARL4D, ANTXR2, LRP4, PDRG1, MME, USPL1, YPEL4, PTGER3, CREB5, TXNIP, HSPA6, MRPL13, COL4A6, GOLT1B, GRIN2B, TXN2, ZYX, PLBD2, ZFPL1, INHBB, DCBLD2, CGRRF1, DGKB, FAM120C, TTC28, PRKAB2, INMT, ST3GAL5, CX3CL1, HHAT, GPR161, DNAJC15, PACRG, DOCK4, AVPI1, PSMB5, SLC7A2, CAMK2N2, VPS29, SOX5, PPCS, PSMC1, RTP4, TPPP, PNPLA7, GOLGA8B, SYNE2, TMEM132B, PDIA4, NFKBIA, APRT, COL4A5, SVBP, GAB3, MRPL16, UNC50, MB21D2, CYP51A1, FAM3C, SDF2L1, FILIP1, FXYD6, LGALS3BP, TBC1D9, RERG, AMDHD2, NDUFAF2, ID1, ROBO2, S1PR3, SERPINE2, RASD1, TMEM214, NXF1, MOCS2, SOCS1, DEK, NUBP1, BAG3, ZNF141, POLR3K, VPS37B, NANS, ARPP19, TMEM200A, TSPAN13, NFKBIZ, PLCL2, REXO2, ZC2HC1C, CXCL16, ECHDC3, ITGA4, ITGA8, IGF1, CHEK1, CAV1, BCL2, SLC25A10, PSMD6, GALK1, ARNT2, MRPL51, TIMCC, SMARCA2, KCNIP4, NDUFAF4, CLPP, GLIS3, IL15RA, CRP, FAP, EIF2S1, ABCC4, UQCC2, GFER, ELP6, ABCA6, FBXO32, SMIM7, NUDT22, CKB, STXBP2, AP2S1, ZDHHC1, LRRC7, NEXN, WDR75, CXCL2, CRNKL1, SEMA3G, MCRIP2, SLC38A1, UQCRB, ETS2, CYP4V2, LRRN3, FABP5, HES1, COL1A1, FADD, GRID1, DNAJC8, FBXO22, SNAI2, KCNJ3, MMP11, MTCH2, SEMA3C, ME3, GLIS1, COPE, KCTD12, ZNF428, PTPN3, TSFM, SNRPD3, HIGD1A, SERPINE1, POSTN, CERS2, MFHAS1, SHC3, LIPT2, GADD45A, CYTH3, KIZ, EEF1B2, TMEM256, KCNIP1, HIVEP2, SLCO5A1, CBLN1, POLK, SC5D, ELF3, PKD2, NDE1, MYO10, RMND5B, PTPRZ1, JAGN1, ST6GAL1, SRRT, MEST, RTN4IP1, MANF, TRIL, RNF166, SYBU, SYTL5, NFKBIB, ADAMTS15, DDX41, BBS9, GCC1, ATF3, REV3L, PTMA, NKD1, MED29, GREB1, PGS1, TEX261, EDIL3, AMOT, CCDC57, INHBA, GID8, CNN2, FAM50A, HMBS, TLR3, ABHD2, ACTB, OLFML1, LAMA2, EEF2K, PKNOX2, HNRNPAB, HSP90AA1, IL33, POLE3, GDE1, TMEM263, ACTA2, PSMD12, DERL1, CLDN4, GMIP, TNC, MTFP1, LRSAM1, FBLIM1, ORMDL2, BAZ1A, SNAI1, USP39, SH3GL1, SRSF10, TFPI2, CTSC, ASRGL1, CD24, MLKL, ELOB, LRRC4C, C11orf96, CLTB, LAMB2, DCTPP1, OGT, PSMA7, METRNL, SAC3D1, TECR, U2AF1, SGIP1, SERP1, CA11, RRBP1, ITPKB, ZNF532, GFPT2, SUGCT, NKD2, SLC7A5, DDAH1, MRPL36, MAOB, FRMD4A, LDLRAD4, NR1H3, RPS27L, RCE1, GALC, HS6ST3, DHCR24, THOC3, RGMB, B3GNT9, CLN5, EPHB3, EEF2, AFF3, ABTB2, SNX7, EIF4E2, ATG5, IL1R1, PKM, CDC42EP2, SUMO3, FOXK1, ADIRF, CNIH4, SPCS2, MBD3, NOP56, TUBA1A, UBL5, RTCA, PTP4A3, NEDD8, SLC40A1, SYT1, EIF2AK2, ACVR2B, UBB, SORBS1, MXD1, ERCC8, ODC1, SLC9A1, SAP30, RNASEL, ATP6V1E1, IKBKE, ZEB1, H2AC20, ARHGEF28, GLRX5, TMEM86A, C1QBP, RGS22, SLC25A27, ENPP1, STARD3, CD320, CDKL5, SESN2, FBN1, TALDO1, DDIT4L, ZNF112, STAT1, TCF23, ZDHHC16, ASL, TLR4, VCL, PSMD13, ARMC2, ZNHIT1, MRPS11, REL, LSM4, RANBP1, MRC2, RETREG1, TNFRSF21, KLHDC8B, SUMO2, KANK1, AK6, PRR16, TAX1BP1, EXOSC8, POMP, SNX11, DPYD, DOCK11, RARB, SLC16A10, KLC2, EPAS1, SNRPA1, LDB2, SERF2, SFRP2, COL12A1, ABTB1, GSTM2, PMM2, FAM124A, USP1, CRABP1, CCDC191, CD34, STK16, TMEM115, TIPE3, COL26A1, PSMA2, COX6B1, METRN, FXYD5, UBXN11, PLEKHO2, ELOC, GNPNAT1, SLC61A1, BPGM, RBM38, WNT4, ZRANB3, EHD4, TPPP3, THYN1, PSMB3, ITM2C, ISG15, MTHFD2, JCAD, MVD, MST1R, PRICKLE1, MRPL15, SYCE2, NTRK2, RBP1, HK2, PRKRIP1, RAD18, PSME1, EID2B, DLC1, CACNA1D, RBMX2, TRABD, EIF6, SIGMAR1, CASP8, GAS6, SSB, NASP, RFTN2, RGS7, MYADM, TM2D2, RSU1, TCF7L2, OAF, NTRK3, IMPACT, NEURL1, SLC6A2, KLHDC1, FNIP2, ALG5, BLM, RARRES1, NDUFA2, FMOD, TIMM50, VEGFB, EXOC6B, CACYBP, TMEM167A, MYDGF, PIGX, TP53INP1, NELFCD, LBHD1, TIMELESS, DBI, GPX4, DHTKD1, ADPGK, GPC1, PLPPR4, ABCA7, EGFR, LAMA4, RNF150, MIMS2, SORBS3, CACNG4, PGM5, MAGOH, CLEC14A, MAP7D2, CFAP69, CSMD1, NR2C2AP, MCM2, ADAMTS5, WNT16, ANK2, HACD4, CYC1, PRELID3B, CEP192, SDHAF1, UMPS, COMMD1, HIRIP3, COPS6, DHDH, TNIK, TGFB2, UBE2M, HAS2, LRRC4, PALLD, COX8A, GCSH, CAPN6, DPYSL3, TRIM73, IL15, PTGES2, LBH, C3, CRY1, RFC3, TANC1, CCDC25, IGFBP6, IGFBP7, DBNL, ZNF608, DCAF13, GEMIN7, RSAD1, MAP2K2, EMP1, PSMD7, BMPER, TNFRSF11B, GPN2, PDAP1, DNAJB1, SHTN1, ERP29, TMED9, PIR, NDUFB7, GOSR2, TPBG, DCP1B, COQ7, CNTN3, SRF, SOBP, FKBP11, A2M, RNF144A, SGCD, GPAA1, MRPL22, CHCHD10, SMCO3, UFC1, AP2A1, FIBP, ARHGAP20, SLIT2, GPX8, CTSK, ALOX5AP, PRTG, OLFML2A, ERAP2, MLF1, GJC2, ALCAM, NDRG4, MTTP, ATF6B, COL6A2, PCGF5, EXOSC4, NUDCD2, GNG12, NUDC, CXCL10, KCTD14, OPTN, MRPS14, TRERF1, AIMP2, PENK, FRAS1, TIFA, FAM174B, FAM89A, TSPAN18, CDT1, NOP10, APEX1, AOX1, NDUFA12, NUAK1, SCARF2, TCF7, BRMS1, RAB34, PRICKLE2, SCAMP3, COX16, ALG14, WFDC2, PTGER4, DCK, COL6A1, ARHGAP17, EIF3B, SYT11, TIMM10B, MAP3K6, PSME3, IFI35, CRISPLD2, ZC3H6, PGK1, CARD19, SBSN, GMPPB, VEGFC, CCDC39, COX6B2, DHRS13, SCFD2, UHRF1, CDKN1A, CHST2, SPATA6, MEF2A, RHOU, RPS6KA5, EYA1, DHPS, NAALAD2, SEMA3B, COMMD3, RNF157, TXNL1, CSPG4, ORMDL1, ATP1A2, PCMTD2, ELL2, CYB561D2, RNF187, TAGLN, HMGN1, BACH1, ATP1A1, GAS1, LTV1, SRPX2, NOC4L, MRPL43, CALB2, KDELR3, SEC61A1, PMEPA1, PSMD1, SGK1, UQCRQ, UVSSA, LRRN1, GAS2, BCAR3, ACAP2, CDH6, SPSB3, NTNG2, PDGFA, PLEKHA4, CCDC171, DHCR7, IGF2BP2, LY96, MAD2L2, JADE1, FBXL15, WBP1, TOMM40, TBC1D1, SURF4, STAT3, NECTIN1, CTH, GTF3C6, TESK1, HSBP1, CHMP6, PSENEN, RNF17, AIG1, BUB3, LRRC32, UBLCP1, GINM1, SCN7A, TCP11L2, ACSF2, CIAPIN1, C1QTNF4, GRB14, KCNQ4, CIB1, MGP, DLEU7, ZFHX4, LYN, TGFB3, RAPGEF4, DMPK, GM2A, MTFR1L, CCDC141, CMTM7, MRPS18B, PLXNC1, AMPD3, HDHD3, CISD1, ZFAND2A, COPS3, NCOA7, HSPA14, PSMD2, MICALL1, HPGD, GPS1, PFN1, DPP7, CHODL, QTGAL, FAM20A, ZC3HAV1, MMP19, CLEC2B, BCAT1, ZNF462, CCDC106, RBMXL1, B4GALT1, PPFIBP2, GCNT2, PPP1R9A, UAP1L1, ALDH1L2, TRABD2B, CTU2, FGF13, SNRPG, IDNK, DNMT1, NHP2, MED8, EPHA4, TUBB4B, SNRNP40, WDR25, RASGRP2, EGR1, ITM2B, CDH10, MAP2K6, PBX1, TEX15, GCAT, ITPK1, CD74, TSPAN3, ASIP, P3H2, GUK1, BANF1, YAF2, ANKRD42, PLTP, CUTA, TSPAN31, SAT2, ESYT2, RANGAP1, SLC25A5, MAGOHB, ID3, ITPA, B3GNT8, MED7, SDCCAG8, SEMA6C, DKK3, SCGB1D2, NRP1, UNC119, ATP8B1, ORMDL3, PIAS1, TMEM222, S100A10, KLHDC4, LSM3, GSR, MYL9, HYOU1, VIM, PRRX2, SETD6, XDH, ALG3, STAT5B, SUV39H2, THAP7, RXFP1, LSM2, ARSI, GPC3, SLC33A2, MOB3B, CXCL14, PRDX5, FKBP10, POP5, QRSL1, OLFML2B, CCDC170, CREB3L1, TOX3, MRPL54, MAML3, SYNGR1, RSPO1, SERTAD1, CDK19, TXNDC15, HGF, ABLIM1, GANC, RAMP3, TMED1, RPA2, CRYBG3, ENC1, GPRIN3, SHMT1, SFRP4, CD46, RALY, RER1, LENG1, CPEB3, NPL, PA2G4, ATP8A1, ZMYND19, RGS19, PPIL1, INAFM2, BAIAP2L1, MEDAG, CHST11, CADM1, TNFSF13B, PRDX1, FAM13A, DOCK6, BOK, GRIK1, VIT, POFUT2, SLC35F6, TUBA1B, RAB5C, IQGAP2, AIF1L, CHAF1A, NIP7, RASAL2, MSRB3, RBL1, NT5E, DNAJB4, EIF4B, LDLR, SEMA3A, SNX10, PFDN4, RAB4A, ZNF395, PTN, EIF1AD, HLF, CYP7B1, JAZF1, AUH, RUSC2, NDUFB6, CD151, PSMB9, SPTBN1, LAMB1, EZH1, ZNF804A, ERO1B, EBF1, TRMT6, NDUFA13, SOD2, SLC2A13, STARD9, FAH, S1PR1, COPZ2, CD44, LETM1, GRM7, AK4, HYDIN, CP, SLC11A2, SUB1, ALKBH6, AFF1, COL5A3, VWA1, SLC25A25, BICRAL, SSU72, BOP1, SCAND1, FRZB, NTM, TGFBR3, CHADL, NDUFV3, TAF12, STOM, PHF5A, P2RY14, SLITRK6, TOPBP1, EHBP1, SRPRB, PAK1, FDFT1, UNC5C, IRF1, PDE5A, SH3GL3, PIN4, DYNLL1, SEC23B, NME5, RPS6KA4, DOLK, AHDC1, IDH3A, SWI5, EIF1B, CYBRD1, CRIM1, YIF1B, PIK3R3, EPDR1, EIF2B2, NGFR, KLF2, BNC2, REPS2, DLL1, HMGN5, IGSF10, COL15A1, DPEP1, FAN1, ZBTB4, DDO, FUCA2, POLR2K, HMGCS1, CHCHD1, KLF7, PTPN5, UTP18, TMEM147, PPM1L, PRRG3, DCTN3, PSMA6, NKAIN2, B3GAT3, LIN9, INIP, SLCO3A1, TNFRSF19, YARS2, SPRYD4, TOR2A, TAX1BP3, EMP3, NUBP2, MRPL17, FEN1, KHK, PPID, PLCE1, AGPAT2, CALCRL, SAR1A, PTPRG, HLA-B, CNIH1, AASDHPPT, MYO1D, ALAD, WDR74, KCNC3, TIMM22, PDK1, CELF4, GRK3, SLF2, LY6E, EBP, SIRAL1, KIF26B, C1QTNF7, PCDH19, CD63, NEU1, XYLT1, DENR, ANKRD6, NAV2, LPIN3, KCNT2, HOXA9, SEC13, SMARCA1, PARK7, ATP6V1G1, STARD10, CLPTM1L, SRA1, MAGI1, RAI14, GPBAR1, GRPEL1, NME1, TLE3, PLAUR, TNFAIP3, PYGO1, PSAT1, ERCC5, PSMB10, DDX21, PAPPA, AKAP13, CACNA2D3, RNF213, ATP10A, SLC6A6, EVA1C, LIPG, PFKL, TAF10, PET100, GLB1L2, BET1L, PGP, GAS7, ARF1, MRPL49, ANKMY1, FIGN, GK5, SLC16A2, BCKDHA, TLCD1, PSMB8, SEC11C, TMEM176B, MAML2, PI15, CSRNP3, TOM1L1, SLFN11, USP2, KCTD8, KCNE4, SATB1, UBE2I, DAD1, SIPA1L1, PSMC2, PBDC1, LAMTOR4, MOCS3, LPCAT2, GATM, WDR19, SIPA1L2, MASTL, IFT20, CLIC4, PPP1R12B, NTF3, EXPH5, DPF3, MDH1, TCEA1, ITGB8, PTGES, ADAM19, MAFB, NAT14, CRMP1, ARFIP2, SH3BP5, ASF1A, KLHL32, ARID5A, SMDT1, TRAPPC5, BYSL, STMN4, FKBP5, WNT5A, TMEM33, EMID1, BATF, DHRS11, SLC16A3, RASSF3, IFT140, CHKA, TXNL4A, TAPBPL, SEC11A, PRKD1, CDKN1C, ENTPD6, ATP6V1F, PRNP, PSMA4, MLF2, HMOX1, NLGN3, YKT6, INPP4B, CAMKMT, CES1, HNRNPD, ENTPD2, PDE7B, SLC35D2, CLCN7, POLE2, SQLE, BST2, CCNE1, SIMC1, CCND2, YBX1, SCUBE1, MGAT4C, LYAR, GGA2, AJAP1, IKZF2, NDUFB8, RAVER2, PFKP, HYKK, PSMC4, ZMYM6, GALNT18, TSLIG3A, IL13RA1, VDAC3, SWSAP1, SUSD4, RCOR2, FNBP1L, LMNB2, KLF8, DDX24, SCUBE2, CDKN2D, GNPTG, RAMP1, ADAMTS17, LAMP1, PDCD4, SVIL, ADAMTS14, NDC1, PUSL1, LDHA, ZNF460, MFAP2, GAB1, IFT81, TSPAN6, SMARCB1, CTSB, NECAP2, MCM4, FES, PDPN, TMEM151A, ITIH5, TMEM109, EGFLAM, MVB12A, JTB, NEDD4L, DNASE2, RPUSD3, DCUN1D3, ENKUR, ST6GALNAC2, TSACC, EPHA7, SPTLC3, NES, DENND1A, CYCS, LMO1, CALR, SMPD1, COL7A1, HES6, SSR1, PDZD11, APOO, INSIG1, PFDN6, ARHGEF9, HEXA, IER3, COPRS, GRIP1, PLK2, FRMD6, TMEM50B, ATP6V0A1, ACADSB, EGR2, PDIA3, RENBP, TRPC6, NDRG1, PDE1A, JDP2, NFIL3, BMF, SYNPO2, LSM12, B4GALNT1, TRHDE, NDUFB2, TMEM97, IRF7, PDXP, FGGY, VGLL3, OST4, DEF6, KRTCAP2, PLXNA3, FRAT2, CA13, YIF1A, COX11, CSNK2B, BCL7B, PER1, SMOC2, KCNB1, GOT1, RPA1, PSMB6, NEDD9, EFEMP1, CCDC163, CDK4, TIPARP, FAT4, SDC1, FIS1, HTATIP2, TMEM37, PPP1R11, SNRPB, UBE2A, FRMD3, WRAP73, TMOD2, COL14A1, FDPS, TNFAIP2

Column: pnas.2510060122.sd11.xlsx-Lymphoid_Immune_DEG-human_gene
Genes (597): NUP85, MCM2, POLD3, NUDT5, HAVCR2, DEPDC1B, CDCA7, WRAP53, USP5, SKA1, SMC5, FSD1L, FANCI, HDGF, MMS22L, ORC6, CPM, PUS7, MIS18BP1, MT2A, GCSH, CENPN, GNG12, CST3, NCAPD2, LNPK, NFKBIA, GPSM2, IL18, SPDL1, XAF1, FLOT2, CXCL14, LAT2, NUP93, CDC25A, ISG15, SKA3, MYL9, RNF168, GAS7, PERP, ZDBF2, NUP37, ITGAX, MRE11, FIGNL1, FBLN1, CSF2, IL21R, HSPH1, LAT, CENPI, ZNHIT3, DCK, KIF24, TUBA1B, EVI2A, CC2D1B, KLHL5, STIL, CDK2, MCM8, WASHC1, KRT81, KLHL23, TCF19, GLMN, REL, EOMES, DTYMK, SLC15A2, CLDN4, PAICS, MTBP, LSM3, RFX1, PARD3B, RDM1, HCST, IRF9, FAS, NDC1, TBC1D31, KIF18A, MCM4, AKT1, HMGN5, ATF3, ZW10, SLC25A10, CHTF18, CCNF, GADD45B, TUBB, HSPA4, TLE4, VIM, KLRC2, FASLG, KIF13B, PARPBP, MT1G, PBX1, NR2F2, TANK, S1PR1, PRIM1, PGR, PKIB, KCNIP3, ZNF367, DCTPP1, CHAF1B, FASN, CIT, ALMS1, HSPA14, LDHB, KIR2DL3, JMJD6, FAM177A1, BBS9, GAR1, STARD4, GPN1, RIN3, NR4A3, UHRF1, YBX3, SLPI, SEPHS2, SUV39H1, IFI27, SERP2, TIPIN, NCAPH2, SAMSN1, RAD51, BSPRY, KIF18B, RGS10, SDCBP, ERI1, PCGF5, KNTC1, CAD, TXNIP, NAP1L1, CDKN1B, CDK9, MAMDC2, GINS3, MXD1, BST2, SIVA1, EFHD2, CEBPB, RCC1, MAGOHB, CHKA, KPNB1, TIAM1, TDP1, SULF2, UPF1, ANKRD37, ISG20, DIXDC1, IFNG, APOE, GZMB, CXCL8, RPA2, HADH, TMPO, TIPARP, CD24, WDHD1, MDK, PPIL1, CISH, RAD54L, IL7R, KLHL18, MLKL, TAGLN, B4GALT5, TOPBP1, POLA1, PSAT1, TMEM107, CASP3, RAN, RGCC, NR4A2, ERMP1, ALG8, EIF3B, FEN1, POLQ, ARHGAP31, SPECC1, ZFPM1, TRIM28, POLD2, KIR2DL1, E2F2, WDR5, MAST2, CDCA7L, METRN, SPON2, CBX5, EFCAB11, CALD1, RTP4, RPA3, ADGRL1, EXO1, SYK, PRPF19, IL2RB, STMN1, TUBA4A, EPCAM, KHSRP, TCP11L2, BEX3, HSPD1, RFC2, PTGDS, ESYT1, NEDD4, ZGRF1, FOSL2, NCAPH, TMEM97, ABHD2, TCEAL4, DSCC1, TSPAN4, EGR1, CNTLN, NUP133, LSM2, XPO1, CHN2, RBL1, TNFAIP8, HIC1, H2AC20, ZWILCH, ACTA2, PAXIP1, ADGRG3, ASS1, TNF, PLK4, DPYSL2, SAMHD1, KDM7A, NRGN, STYK1, HSPB1, PLSCR4, PFKFB3, MCM6, RASAL2, CD69, NAA40, C1QBP, PKMYT1, ITGA1, NOP16, INCENP, MVB12B, CTSS, NSD2, POLH, UAP1, AIMP2, PPDPF, CDC14A, PCBD2, CREM, ZNF512, CDK10, FHL2, IRF2, IRF7, SLBP, TICRR, CD3D, YWHAH, SLC29A1, FANCD2, CTBP2, NUP160, MGST1, ANAPC5, FXN, ENDOD1, C1QTNF6, TUBB6, RAD51B, SLC24A3, SLFN5, PLEKHG3, LIG1, SFRP4, ALDOA, ADAP1, CHL1, AOAH, TIMELESS, TAMALIN, TPM2, NAT10, LUM, GPAA1, RGPD5, IPO5, LTB, ELF3, AUTS2, CINP, CXCR4, IRF1, NUP210L, RNF43, CA2, PTPN3, RMI2, BRIP1, HNRNPA0, CLDN3, LRR1, SPAG1, POLR1B, METRNL, ITIH5, CXCL2, KIF22, CSRP1, AP4E1, CEP70, PPP1R15A, ALDH16A1, SLC15A3, MSH6, FMNL3, RFC3, RPS26, KSR1, MTFR2, ARAP3, GPR35, NRM, SH2D1B, BASP1, ORC1, DNA2, RNF139, PLIN2, RANBP1, WEE1, CHEK2, CENPH, CTR9, ACSL5, VDAC3, HNRNPAB, MSH2, CD3E, AGPAT4, IGFBP5, DTL, IRF8, CRTAM, ITM2A, MTHFD1L, ESPL1, TRIP13, EEF2K, CCP110, ARHGAP19, HAUS4, XTBD1, FASTKD4, JAZF1, WFDC2, RBBP8, CITED2, CDC6, TPI1, ID4, RASL12, CETN2, RAD54B, LTA4H, RFC4, USP1, MASTL, RBP1, SLC7A5, STAT1, YPEL3, NUP205, PA2G4, BRD3, MT1F, RNASEH2B, DNMT1, NUCKS1, KCTD9, NKRF, SLC16A3, DSN1, GART, TIAM2, LRMDA, IGFBP4, CCHCR1, H1-10, E2F8, MYL6B, AUNIP, LY9, TONSL, CMTM7, PRIM2, SELENOK, MELK, E2F7, DUSP1, GADD45G, NUP155, RFWD3, SPINT2, PAEP, ANP32B, CDT1, PIK3R6, TGIF1, IGF1, TRA2B, SNRPA, B3GNT7, MCM10, CHAF1A, BIRC3, TNNI1, VCAN, ZFAND4, RFC5, KLRC1, ERCC6L, BAZ1B, HPGD, CDC45, NUP62, SASS6, CACTIN, SLA, IER3, DUT, IFITM10, POLD1, SLAMF6, KLF2, TRIM27, SELL, MMP7, RANGAP1, NCAPG2, FHOD1, MARCKS, VDAC1, S100A13, SSH2, PFAS, E2F1, SCGB2A1, MAPK3, TUBGCP2, SPAG5, JUN, NEIL3, DLAT, SAMD3, SLC19A1, RNASE6, ZBP1, MTHFD1, ENC1, KCTD10, NCAM1, FOXK2, FANCA, MT1E, GEN1, POC1A, MT-ATP8, ITGB3, SPARCL1, DKC1, FOS, SLC16A10, HAUS5, IFIH1, DIS3, KRT18, STK32C, ID1, CENPP, CBX3, SHCBP1, KRT19, SRSF1, CDHR1, FOXM1, CEP57L1, AHI1, PMAIP1, RPA1, POLE, SYNE3, TIRAP, CDCA5, CEP128, AMPD2, CTC1, SAE1, CKAP5, MBNL3, GMNN, CMC2, NUDT1, NUP88, PDGFB, SNTB2, SRGN, IGFBP6, PLEKHF1, WDR62, SPINK2, SLC38A2, MT1X, BCL3, HIRIP3, PRKCSH, DCN, EIF4B, SAMD1, SHMT2, JPT2, MARVELD2, OSBPL1A, BTG1, SLC43A3, KLHL30, E2F3, TPM1, SEMA4A, SKA2, LMNA, NUPR1, IFITM1, C11orf96, DPP4, LRRK1, HSPA6, LASP1, PI4K2B, SUZ12, FKBP5, ALAD, RTN4RL1, BARD1, TTF2, BACH2, TM4SF1, SPP1, GEMIN5, SATB1, RTTN, GOLGA8A, RASD1, LDLRAD4, SOD2, CHEK1, ZHX2, DBI, PACSIN2, CAPS, MRPS25

Column: pnas.2510060122.sd11.xlsx-Myeloid_Immune_DEG-human_gene
Genes (1060): PFKL, ZNF267, TRIM25, ITGAM, PARVB, ZNHIT1, RNASE2, BST1, PEA15, SP100, PRPS2, WFDC2, MX2, FTH1, PARM1, ARHGAP6, MAP2K6, LMO2, ADCY7, BIN1, ATP8B4, HNRNPH1, AMN1, PIP4K2A, IFITM1, SLC25A33, TMEM86A, ABTB2, ETV5, PLTP, RMND5A, LGALS3, ZNF318, CTTNBP2NL, ELK3, ABHD12, DPEP2, ST3GAL1, F5, VPS37B, LMNA, BASP1, BNIP3, RDM1, BCL2L11, WDR44, OASL, GPR84, SELL, ADAM15, PNRC1, TAMALIN, IFRD1, TLR4, DOCK1, CXCL16, EIF4EBP1, CEBPD, COL6A3, STAT2, RNF144B, LIPA, KANSL2, JCHAIN, NAF1, TUBGCP5, QPCT, PHKA2, CELF1, ICAM4, DIP2C, COL14A1, AFTPH, PHC2, ANXA1, DPY19L4, GSAP, FARS2, LRG1, ABL1, CCR5, MS4A7, LTB, MB21D2, PALD1, CALCRL, CD81, C1QC, SLFN5, RLF, CX3CR1, TUBA4A, HDAC9, FAM110B, ISG20, CMPK2, ADAM22, CD24, RNF149, TSPO, IQSEC1, SLCO2B1, LDLR, GANC, NAV2, ZNF704, GTF2I, HDGF, PPFIBP2, GLTP, IGF1, CLEC4D, DCN, IRF7, ATF3, PLGRKT, MEFV, TACC1, HLA-DQA2, NRP2, GAS6, TRIM41, PRUNE2, RASGRP3, RSAD2, SPP1, AXL, KITLG, NDUFA7, LDLRAD4, SDC4, PDXP, MRPS28, MACF1, HSH2D, SERPINB8, CEP83, TREM2, SFXN5, NLRP3, TLK1, GFOD1, FNBP1, PTPRJ, GAB3, CLEC12A, DAXX, RERE, UBB, CERS6, DUSP16, HES4, LRP6, MAN1A1, CSF3R, ZFHX3, STAT1, OSGIN1, NRROS, IFIH1, GPSM3, CD83, OPHN1, CCL20, ARHGAP18, MERTK, MIB1, DGKD, GLRX, MPP7, VAV2, PDGFRB, SH2D3C, SLC7A11, RBPJ, COL1A1, ARHGAP24, TRIO, CSF1R, IMMP2L, AP2A2, EPS8, FGD2, AKR1B1, ADAR, TXN, DIS3L2, FTO, CKB, EFR3A, XYLT1, RETN, PCNX3, IFIT1, KCNK13, SAMD4A, ACTN1, CADM1, TM6SF1, EXOC4, RGS10, MOCOS, FAS, FAM219A, PTPN1, MBNL1, NLK, PLXDC2, RFTN1, TNFAIP2, SHTN1, PMP22, JUN, IL1RAP, FHIT, CD101, PRELID1, OAS3, SLC29A1, PEPD, KCNK6, NEDD9, HPGDS, PRKACB, BIRC3, ORAI2, CD38, CAPG, ZBP1, HEATR5A, RABGEF1, GPR157, SMYD3, GADD45A, PLA2G7, KCTD13, NFKBIE, NEDD4L, AGPAT3, TNFRSF11A, MAPK14, PGK1, KIF13B, CCND1, CD1C, GADD45B, LY86, RRP12, AREG, MTMR12, PLCB1, UBL3, HILPDA, COL7A1, RASA1, MXD4, TMEM176A, CCL8, CDK6, ZFP36L1, MCEMP1, CFLAR, SOD2, TNIP1, PIK3R1, CDKN2D, ZEB1, XAF1, MFHAS1, CD74, TTC28, ZYX, LYST, ALKBH7, RAB11FIP4, CARD11, ABCC1, TGM2, P2RY6, ZC3H12A, MYO1D, GSR, SOD1, FRMD6, PKIG, PLD4, RAP2C, RHOBTB1, F13A1, MSRB1, TMEM109, EEF2K, MAT2A, CLCN5, CP, RIN2, CAMK1, IL6R, ST6GAL1, GPX3, PLXNA4, EPS15, SMOX, CRYL1, GDF7, SLC25A44, METTL9, MTMR10, CMSS1, GLUL, NEK7, NUAK1, CHD9, PARP9, PLAC8, REPS2, LUZP1, CSTB, TBC1D12, STAB1, CTSL, CFAP43, GCNT2, SPTY2D1, SELPLG, NDRG1, HSD11B1, DGAT1, TRAPPC5, SIPA1L1, NEGR1, GALC, SERINC3, LCN2, TRIM14, LIMA1, SH3BGRL, CDC42EP2, PLEKHA5, ASS1, MANBA, MAN1C1, SAMHD1, PET100, SRA1, CLDN3, ATP11B, PARP8, MME, SEMA4A, RAPH1, PTPRO, ZNF395, MXD1, TUBA1B, RETREG1, LIFR, BHLHE41, OSM, MSRA, TMEM154, DOCK7, PTMS, NPL, ARL17A, MTSS1, SLC2A6, NMI, HMBOX1, ERAP2, MRC1, APBB1IP, CD9, POU2F2, FKBP2, LRRC25, PAG1, HELZ, COX5B, APOBR, POLA1, CHD7, ALDOA, PYGL, IRF2BP2, TNFRSF1B, OLFML3, IL1A, TBC1D4, HPN, SETD1B, GALK2, SPIRE1, IL17RA, CYBA, NFIA, ZNRF2, FCGBP, ELOB, IL13RA1, TBC1D5, GAS7, DAPK1, RAD51B, BCL6, CEP170, COL1A2, STEAP4, EGLN3, NINJ1, CPQ, SNX18, HEG1, LGALS2, HELZ2, ACVR1, ABCA9, COL6A1, BTG1, IL1RN, APOBEC3A, KIFAP3, RNF180, CRIPT, TRAF1, MEF2C, ETV1, DNAJB14, DHRS3, PARP14, CARD19, RAB11FIP5, HSPA6, RNH1, RNF34, RREB1, CARHSP1, RRAGC, COL3A1, KCNIP3, EIF1, SH3BP5, GPR35, ARSG, CAT, SMARCA2, EMILIN2, DPYSL2, AHI1, SIRPA, RSRC1, C3orf70, ARHGAP5, BACH2, ICAM1, DUSP1, ADAM8, PPFIA4, PROS1, ZDHHC14, MAP2K4, SCAMP5, ZBTB20, VPS41, C3, SEC14L1, TAF7, OLR1, RTN1, HIPK2, PARP10, TBC1D22A, IQGAP2, PID1, RASGEF1B, ADPRH, FAM162A, DENND4A, FER, MAP3K3, N4BP1, BCL2, TLR7, PTGER2, ZBTB16, FLI1, TMBIM4, PSD3, ULK2, PYGB, FOS, EREG, SPATA13, ZBTB38, MMP7, SH3BP1, SAMSN1, NDEL1, ITM2B, ZNF292, CLIC4, VAMP4, PKM, NSRP1, VPS50, LPL, ARG2, ENOX2, RPTOR, CLN8, DMXL2, SEPHS2, FADS1, FGR, CTDSP2, OGT, DPT, BMP2K, SRGAP3, ARAP1, ARID5A, SCN1B, UNC93B1, VCAM1, TRIM47, EXT1, ANKRD33B, COL5A2, TRAK1, NR2F2, APOC2, RNF213, IER3, TGFBR2, MYO9A, SNAP29, ZFP90, TF, PMEPA1, BATF3, HIVEP3, APOC1, PSD4, NFXL1, DISC1, SLC10A7, CRIM1, ANTXR2, KLF6, CFP, TMEM156, RPN1, COMT, WARS1, IFI44L, FCGRT, SLC17A5, OSTF1, ITGA6, STK3, NR4A3, PHYH, MFSD11, IKBKE, TMCC3, TAF12, SNX20, MIF, THEMIS2, CD180, SNX5, ADGB, SLC9A9, SLC22A15, FBXL17, SCNM1, S1PR1, TSPAN13, MMP9, B4GALT6, NFKB1, RHOB, SULF2, SGPP1, NRP1, ARHGAP22, GRN, DENND1A, PDE7A, DIAPH1, CHMP2A, CMTM3, ETS2, RNF141, PSMB10, ZBTB10, TPK1, COX17, WDFY4, TXNDC16, OGFRL1, FOXJ2, RPRD1B, ARL4C, GPR160, TALDO1, TIPARP, SESN2, RGCC, MRPL33, DGKG, PACS1, EHBP1, CACNA1D, ARHGAP39, ITGB5, LTF, AGTPBP1, GDF15, CBFA2T3, CLASP2, ASPRV1, RNF150, ID1, C1QA, ZFAND2B, SSBP3, KCTD12, BAG3, DENND4C, ITGAL, GBP5, NRARP, RAP1GDS1, CCRL2, KMO, EXTL3, MRPS18C, LACC1, CERK, EBF1, TIMM10B, SETD3, NTNG2, CDKAL1, SORL1, PGM2L1, FAM32A, TET2, FXYD5, CD300LF, ARHGAP19, SYF2, TPM2, ISG15, PPP1R3B, INHBA, RAB8A, THAP2, IFI35, ENGASE, ETV3, VRK2, ABCA1, UPP1, CCDC50, FILIP1L, NFIC, PLD1, FPR1, GPCPD1, SNX8, CLEC4E, TTC3, IFIT2, GNLY, TSHZ2, FGFR1, CD82, AP1B1, ANKH, HFE, MCTP1, DUSP5, ACTA2, CEBPA, RAB7B, SAMD9L, PLA2G15, TEP1, ELP4, DHX38, PTK2B, NUCKS1, REL, APP, TMEM135, RNF139, SH3PXD2A, PPP3CA, PTX3, MARCKS, CD1E, GPNMB, MED7, GABBR1, IL18RAP, VPS13B, GRINA, FBXW4, DAB2, GDA, CREM, CD14, TPP1, PGD, MOB3B, NTPCR, ALAS1, SLPI, AGMO, LDHB, PRDX5, RAC2, PHACTR2, ADAM19, CHST11, CDK2AP2, MBOAT7, EMB, SASH1, CANX, PBX3, DOCK4, CTSC, WWP1, BIN3, DONSON, DEPTOR, C18orf32, FCF1, SLC25A20, BCL3, HPGD, RALGPS2, GRPEL1, GATM, MCL1, SSU72, CLIC2, CDKN1B, NRG1, S100A4, B3GALNT1, ZCCHC14, SMAGP, TMEM106A, TSC22D1, P2RX7, SLC16A3, GPR155, LTC4S, S100A9, CD93, DDI2, THBS1, SLC38A9, CD163L1, SBF2, SLC38A6, ITGAV, PELI1, ITGA9, UST, HSPH1, HCST, MS4A4A, CSNK1G3, ZDHHC18, NFATC2, FOSL2, SMIM3, APOE, JAK3, TNFAIP6, GLIPR2, FOXN3, PRKAG2, SUPT3H, NOD2, CLIC1, PLAUR, PLXNB2, GGCT, PSTPIP1, SPI1, ARID1A, F10, SLC16A7, ACSS1, LRBA, HERPUD1, TMEM176B, SMARCC1, GTF2F1, RAB27A, ASXL2, RALGAPA1, GCA, PIP5K1B, RNF144A, RASGRP2, RAB11FIP1, PSMB5, HIGD1A, RNF24, IL7R, CD44, NOD1, FBXW11, CD36, FCHSD2, CD274, TDRD7, CORO1A, COPE, TRIM22, FOSB, MCTP2, TREM1, ARHGEF12, MYO5A, CALHM2, POR, CASS4, CYTIP, ITSN1, MAFB, IL1B, PHF20, LAMB3, ZSWIM7, LYRM2, PPP2CB, TIMP2, ZFP36, DDIT3, MOCS1, HERC5, SLC15A3, SUMO3, SCPEP1, PLEKHG5, SRGN, PRAM1, AAGAB, SPTSSA, TCF12, RFX7, MARCKSL1, DCUN1D3, CD40, SEMA6B, KPNB1, TPI1, CYFIP2, TANC2, NT5C3A, MXI1, SFMBT1, RASAL2, PRCP, SLCO3A1, TAF3, RAB3IL1, S100A6, NADK, AFF3, DMXL1, MTF1, PTGS1, AGO3, SLC7A5, CIB1, RFFL, PNKP, DEDD2, EXOC6B, PPP1R12B, BTAF1, ELL2, EIF2AK3, WNK1, NCF4, FRMD4B, ATOX1, S100A8, NFKB2, DSE, MYO7A, FLOT1, LPCAT1, VASP, HERC6, SLC11A1, LGMN, ADCY9, JUND, SPON1, SORT1, SUCO, POLR1F, DAPP1, PPP1R21, G0S2, GAPVD1, SESN1, IRAK2, NAV1, BLNK, FGGY, SCMH1, EHD4, PDK4, LDHA, RNASE4, NACC2, SNX13, EIF2AK2, PTGER4, MET, OSBPL11, STX11, PTPRA, DYRK2, C3AR1, OAS2, SGMS2, CCL7, OTOA, EHD1, PDLIM4, ZC3HAV1, ATP11C, IRF8, MAF, ARHGEF6, SIK3, BMP2, SDC3, BMPR2, C1QB, MGP, IER2, SLC2A1, P3H2, CEBPB, SNX30, BANK1, DNMT3A, IRF4, ATRNL1, LBH, KLHL9, MYD88, DGAT2, SWAP70, CASP9, IGFBP4, CTNND1, OCRL, SNX24, IRAK3, ARHGAP12, FABP5, PPP1R9A, MS4A4E, MAML2, KLHL2, GCH1, DHRS9, CXCR2, SH2B2, PDLIM7, B4GALT5, PLK3, COL4A1, EGR1, CSF1, DST, IGSF6, PTP4A2, POFUT2, HIF1A, SLC8A1, STARD8, NFKBIA, TBXAS1, RCOR1, TYROBP, CYB5D1, CHN2, FLT1, RTP4, ITM2C, GNA12, TET3, CDK14, RP2, GLB1, CD52, RRAD, UBE2B, SPRED1, ADAP2, PDGFC, SNTB2, TMEM38B, GLIS3, NUPR1, VEGFA, IL23A, RGL1, STARD9, BCAS3, CLTC, MDFIC, TCF4, KIF16B, APRT, EPN1, ALOX5AP, INPP4B, NAB1, EID1, RNF130, KLHL6, PTPRM, FOLR2, IL1R2, CD69, NFIL3, TBC1D9, FBXL5, AGPAT4, CXCR4, TIMM8B, GPR34, ZNF703, ARRDC4, MGST1, LTB4R, ERGIC2, SEC24A, GUSB, UHMK1, CD37, HEXA, ZCCHC24, PDGFB
